Gene lists read by software from the paper's tables and supplementary files (Rummagene). Names were converted to human gene symbols, whatever the organism studied; row order is not kept.

Genes (16): SMNDC1, MAGOH, PABPN1, SF1, NCBP2, HNRNPA2B1, PRPF8, HNRNPU, PCBP1, HNRNPC, PUF60, PPIL4, SRSF1, PAPOLA, POLR2G, PRPF6
Column: btad224_supplementary_data.pdf-29-Perturbation_Target
Caption: exons to which this protein domain maps to are also considered to be skipped (**Supplementary Fig. S1**)  Click here for additional data file

Paper: PMC10311343
